Source: Rummagene, which extracts columns of genes from supplementary tables. Genes are given as human symbols even where the study used another organism, and not in the table's order.

Genes (7): ALK, BRAF, EGFR, KRAS, MET, RET, ROS1
Column: 12931_2022_Article_2097.nxml--Patient_group
Caption: overall concordance was comparable between the two liquid biopsy types (SPU: 67.6%, 48/71, PLA: 73.**2**)  Key performance indices for detection of alterations in classic oncogenic drivers in NSCLCSPUEntire cohort(n = 71)EGFRKRASALKROS1BRAFMETRETCentrally located lung tumors(n = 39)Smokers(n = 33)LUSC(n = 15)

Paper: PMC9247971
